Gene lists read by software from the paper's tables and supplementary files (Rummagene). Names were converted to human gene symbols, whatever the organism studied; row order is not kept.

Genes (916): ABCA2 ABCA5 ABCA7 ABCB6 ABCB9 ABCC10 ABCD4 ABCG1 ACAN ACAP1 ACAP2 ACE ACKR1 ACKR3 ACP2 ACP3 ACP5 ACR ADA ADAM8 ADCY6 ADCYAP1R1 ADRA2C ADRB1 ADRB2 AGA AGRN AHNAK AKR1B1 AKR1B10 AKT2 ALDOB ALS2 AMBRA1 AMN AMOTL2 ANGPTL3 ANK3 ANKFY1 ANKRD13A ANKRD13B ANKRD13D ANKRD27 ANKRD50 ANPEP ANTXR1 ANTXR2 ANXA1 ANXA11 ANXA2 ANXA6 ANXA8 AOC3 AP1AR AP1B1 AP1G1 AP1G2 AP1M1 AP1M2 AP1S1 AP1S2 AP1S3 AP2A1 AP2A2 AP2B1 AP2M1 AP2S1 AP3B1 AP3D1 AP3M1 AP4B1 AP4E1 AP4M1 AP4S1 AP5M1 AP5S1 APOA1 APOA2 APOA4 APOB APOC2 APOC3 APOE APP APPL1 APPL2 AQP2 ARC ARF1 ARF6 ARFGEF2 ARHGAP32 ARHGAP44 ARHGEF7 ARL8A ARL8B ARPC2 ARRB1 ARRDC3 ARRDC4 ARSA ARSB ARSD ARSG ASAH1 ASS1 ASTN1 ASTN2 ATG14 ATG16L1 ATG16L2 ATG5 ATG9A ATG9B ATP11A ATP11B ATP11C ATP13A2 ATP1A1 ATP1A2 ATP6AP1 ATP6V0A1 ATP6V0A2 ATP6V0A4 ATP6V0B ATP6V0C ATP6V0D1 ATP6V0D2 ATP6V0E1 ATP6V0E2 ATP6V1A ATP6V1B1 ATP6V1B2 ATP6V1C1 ATP6V1C2 ATP6V1D ATP6V1E1 ATP6V1F ATP6V1G1 ATP6V1G2 ATP6V1G3 ATP6V1H ATP7A ATP7B ATP8A2 ATP9A ATP9B ATRAID AVL9 AVPR1A AVPR1B AVPR2 AZU1 B2M BACE1 BACE2 BBC3 BCAN BCL10 BDKRB2 BECN1 BET1L BGN BIRC6 BLOC1S1 BLOC1S2 BLOC1S6 BST2 C1orf210 C8orf44-SGK3 C9orf72 CALCOCO2 CALCRL CAPN1 CAPN2 CARMIL1 CARMIL2 CAT CAV1 CCDC120 CCDC154 CCDC22 CCDC93 CCKAR CCR2 CCR5 CCZ1 CCZ1B CD14 CD164 CD1A CD1B CD1C CD1D CD1E CD207 CD300LG CD320 CD34 CD4 CD63 CD68 CD74 CD79A CD8B CDC42 CDH1 CDK2 CDKN1B CFTR CHGA CHID1 CHIT1 CHMP1A CHMP1B CHMP2A CHMP2B CHMP3 CHMP4A CHMP4B CHMP4C CHMP5 CHMP6 CHMP7 CLCN3 CLCN4 CLCN5 CLCN6 CLCN7 CLEC16A CLEC18A CLEC18B CLEC18C CLIP1 CLIP3 CLN3 CLN5 CLTA CLTC CLTCL1 CLVS1 CLVS2 CNTNAP2 COL6A1 COMMD1 CORO1A CP CPA2 CPLX2 CPNE6 CPQ CPTP CRHBP CRHR1 CRKL CSPG4 CSPG5 CTBS CTNS CTSA CTSB CTSC CTSD CTSE CTSF CTSH CTSK CTSL CTSO CTSS CTSV CTSW CTSZ CUBN CXCR2 CXCR4 CYB561A3 CYBA CYLC1 CYTIP DAB2 DAGLB DAPK2 DBNL DCN DDIT3 DEFA1 DEFA1B DEFA3 DEFA4 DENND6A DENND6B DEPDC5 DERL1 DERL2 DGKH DIAPH2 DIO3 DKK1 DLD DNAJC13 DNAJC5 DNASE2 DNASE2B DNER DNM2 DOC2A DPP4 DPP7 DRAM1 DRAM2 DTNBP1 DYNC1I1 DYSF ECE1 ECPAS EEA1 EEF1A1 EEF1A2 EGF EGFR EHD1 EHD2 EHD3 EHD4 ELAPOR1 ENPEP ENPP1 ENTPD4 ENTR1 EPDR1 EPHA3 EPHA4 EPHA8 EPHB1 EPS15 EQTN ERBB2 EVA1A EXOC8 EXPH5 EZR F2R F2RL1 FASLG FCGR1A FGD2 FGD5 FGFR4 FIG4 FKBP15 FLCN FLOT1 FLOT2 FLT1 FMOD FNBP1 FOLR1 FPR1 FRS2 FUCA1 FYCO1 FYN FZD5 GAA GABARAP GABARAPL1 GABARAPL2 GALC GALNS GALNTL5 GAPVD1 GATA2 GBA1 GC GCGR GDAP2 GFAP GGA1 GGA2 GGA3 GGH GIMAP5 GJA1 GLA GLB1 GLB1L GLB1L2 GLB1L3 GLMP GM2A GNA11 GNAI1 GNAI3 GNAQ GNB1 GNB2 GNB4 GNPNAT1 GNS GOLIM4 GOLPH3 GOPC GOSR2 GOT1 GPC1 GPC2 GPC3 GPC4 GPC5 GPC6 GPER1 GPLD1 GPR107 GPR137B GPR143 GPR161 GRAP2 GRB14 GRB2 GRIA1 GRIP1 GRIPAP1 GUSB GYG1 GYG2 HAP1 HAVCR2 HCK HDAC6 HEXA HEXB HFE HGS HGSNAT HLA-A HLA-B HLA-C HLA-DMA HLA-DMB HLA-DOA HLA-DOB HLA-DPA1 HLA-DPB1 HLA-DQA1 HLA-DQA2 HLA-DQB1 HLA-DQB2 HLA-DRA HLA-DRB1 HLA-DRB3 HLA-DRB4 HLA-DRB5 HLA-E HLA-F HLA-G HM13 HMGB1 HPS1 HPS4 HPS6 HPSE HRG HSD17B6 HSP90AA1 HSPA8 HSPD1 HSPG2 HTR4 HTT HYAL1 HYAL2 HYAL3 IDS IDUA IFI30 IFITM3 IFNAR1 IGF2R IKBKE IL15 IL1B IL4I1 ILRUN INPP5B INPP5F INS INSR IRAK1 IRAK2 IRAK4 IRF7 IRGM ITGB1 ITM2B ITM2C JAK2 KCNE1 KCNE2 KCNH1 KCNJ11 KCNK1 KCNQ1 KDR KERA KIAA0319 KIDINS220 KIF13A KIF16B KIFC1 KIT KREMEN2 LAMP1 LAMP2 LAMP3 LAMP5 LAMTOR1 LAMTOR2 LAMTOR3 LAMTOR4 LAMTOR5 LAPTM5 LAT LAT2 LDLR LDLRAD4 LDLRAP1 LEPROT LGMN LHCGR LIPA LIPC LIPG LITAF LLGL1 LMBRD1 LMTK2 LNPEP LPAR1 LRAT LRBA LRP1 LRP2 LRP6 LRRK2 LUM LY96 LYN M6PR MAGEL2 MAGI2 MAL MAN2B1 MAN2B2 MAN2C1 MANBA MAP1LC3A MAP1LC3B MAP1LC3B2 MAP1LC3C MAP2K1 MAP2K2 MAP3K7 MAPK1 MAPK3 MARCHF1 MARCHF2 MARCHF3 MARCHF8 MARCHF9 MARCKS MCOLN1 MEAK7 MEFV MFSD12 MFSD8 MGRN1 MIB2 MICALL1 MICALL2 MILR1 MIOS MITD1 MLC1 MMD MMGT1 MMP13 MMP14 MPO MPZ MRC1 MRGPRX2 MST1R MTM1 MTMR2 MTMR4 MTOR MVB12A MVB12B MYD88 MYL11 MYO1B MYO1D MYO5A MYO5B MYO6 MYO7A NAAA NAGA NAGLU NAPA NAPB NAPG NAPSA NBR1 NCAN NCF1 NCF2 NCF4 NCSTN NDFIP1 NDFIP2 NDRG1 NEU1 NEU4 NEURL1B NF2 NGF NGFR NIPA1 NIPA2 NISCH NMNAT2 NOS1 NOX1 NPC1 NPC2 NPPA NR4A3 NRBF2 NRP1 NSF NSG1 NSG2 NTRK1 NTRK2 NUCB1 NUMB OCA2 OCIAD1 OCIAD2 OCRL OGN OLFM4 OMD OPTN OR2A4 ORAI1 OSBPL11 OSBPL1A OSBPL7 OSBPL9 OSTM1 P2RX4 P2RY2 PACSIN1 PACSIN2 PACSIN3 PAK3 PANK1 PARM1 PAX2 PCSK9 PCYOX1 PCYOX1L PDCD6 PDGFRB PEBP4 PGA3 PGA4 PGA5 PHB1 PHETA1 PHETA2 PI4K2A PI4KB PIK3C3 PIK3CD PIK3CG PIK3R4 PIKFYVE PIP4K2A PIP4K2B PIP4K2C PKN1 PLA2G15 PLA2G3 PLA2G4B PLA2G4E PLA2G4F PLBD1 PLBD2 PLD1 PLEKHB2 PLEKHF1 PLEKHF2 PLEKHM1 PLEKHM2 PLIN3 PMEL PMEPA1 PML PNPLA7 PON2 PPT1 PPT2 PRAF2 PRCP PRDX3 PRDX6 PRELP PRF1 PRKCI PRKCZ PRLR PRSS16 PSAP PSAPL1 PSEN1 PTP4A1 PTP4A2 PTP4A3 PTPN1 PTPN23 PTPRN RAB10 RAB11A RAB11B RAB11FIP1 RAB11FIP2 RAB11FIP3 RAB11FIP4 RAB11FIP5 RAB12 RAB13 RAB14 RAB15 RAB17 RAB1A RAB21 RAB22A RAB23 RAB24 RAB27A RAB27B RAB29 RAB2A RAB31 RAB32 RAB35 RAB38 RAB3A RAB43 RAB4A RAB4B RAB5A RAB5B RAB5C RAB7A RAB7B RAB8A RAB9A RABEP1 RABEP2 RABEPK RABGAP1L RABGEF1 RAC1 RALB RAMP2 RAMP3 RAN RAP1A RAP1GAP RAP2A RAP2B RAP2C RAPGEF1 RAPGEF2 RASGEF1B RASGRP1 RASSF9 RCC2 RDH14 REN REP15 RET RFFL RFTN1 RHEB RHOA RHOB RHOD RHOV RILP RIN3 RMC1 RNASE2 RNASET2 RND2 RNF11 RNF128 RNF13 RNF152 RNF19B RNF32 RPN2 RPS27A RPS6KC1 RPTOR RRAGA RRAGB RRAGC RRAGD RUBCN RUFY1 RUSC1 S100A13 S1PR1 SBF2 SCAMP1 SCAMP2 SCAMP5 SCARB1 SCARB2 SCOC SCYL2 SDC1 SDC2 SDC3 SDC4 SDF4 SFTPB SFTPC SFTPD SGK3 SGSH SH3GL1 SH3GL3 SH3GLB1 SH3TC2 SHC1 SIAE SIAH1 SIAH2 SIDT2 SLA SLA2 SLC11A1 SLC11A2 SLC12A4 SLC15A3 SLC15A4 SLC17A5 SLC17A8 SLC22A17 SLC26A11 SLC26A7 SLC29A3 SLC2A2 SLC2A4 SLC2A8 SLC30A2 SLC30A3 SLC30A4 SLC31A1 SLC31A2 SLC34A1 SLC35F6 SLC36A1 SLC38A9 SLC39A4 SLC3A1 SLC40A1 SLC44A2 SLC48A1 SLC49A4 SLC5A7 SLC66A1 SLC6A4 SLC7A14 SLC9A6 SLC9A7 SLC9A9 SMPD1 SNAP23 SNAP29 SNCA SNF8 SNX1 SNX10 SNX11 SNX12 SNX13 SNX14 SNX16 SPPL2C VIPAS39 VMA22 VPS26C VPS35L VPS50 WASHC2C WASHC3 WASHC4 WASHC5
Column: mmc5.xlsx-Table_S4-Unnamed_22
Caption: genes with FPKM >1 in at least one sample. Among ∼2,000 DE genes found (**Table S4**)  Table S4. Differential Expression Results for WT and AVL9- or DENND5A-KD Cells, Related to Figure 4

Genes (364): AAAS AAGAB ABCA1 ABCA12 ABCA7 ABCB9 ABCG1 ABL1 ABRA ACAP1 ACAP2 ACD ACTN2 ACTN4 ACVR2B ADAMTS9 ADAR ADIPOQ ADORA1 ADPRH ADPRHL1 AFG3L2 AFTPH AGAP1 AGAP2 AGAP3 AGRN AGT AHCTF1 AHCYL1 AHI1 AIM2 AIP AKAIN1 AKAP10 AKAP12 AKAP3 AKAP4 AKAP5 AKAP6 AKAP7 AKAP8 AKR1C3 AKT1 AKT2 AKTIP ALS2 AMN AMOT ANGPT1 ANK1 ANK2 ANK3 ANKRD13C ANKRD27 ANKRD50 ANKS4B ANXA1 ANXA2 AP1AR AP1B1 AP1G1 AP1G2 AP1M1 AP1M2 AP1S1 AP1S2 AP1S3 AP2A1 AP2A2 AP2B1 AP2M1 AP2S1 AP3B1 AP3B2 AP3D1 AP3M1 AP3M2 AP3S1 AP3S2 AP4B1 AP4E1 AP4M1 AP4S1 AP5S1 APBA1 APBA2 APBA3 APOB APOBEC1 APOC3 APOE APPBP2 ARCN1 ARF1 ARF3 ARF4 ARF5 ARF6 ARFGAP1 ARFGAP2 ARFGAP3 ARFGEF1 ARFGEF2 ARFIP1 ARFRP1 ARHGAP33 ARHGEF2 ARL1 ARL14 ARL17B ARL2 ARL2BP ARL3 ARL4A ARL4C ARL4D ARL6 ARL6IP1 ARL8A ARL8B ARMCX3 ARRB1 ARRB2 ASIC2 ASPSCR1 ATG10 ATG16L1 ATG16L2 ATG3 ATG4A ATG4B ATG4C ATG4D ATG7 ATG9A ATG9B ATP1B1 ATP1B3 ATP6AP1 ATP6V0A1 ATP6V0A2 ATP6V0A4 ATP6V0B ATP6V0C ATP6V0D1 ATP6V0D2 ATP6V0E1 ATP6V0E2 ATP6V1A ATP6V1B1 ATP6V1B2 ATP6V1C1 ATP6V1C2 ATP6V1D ATP6V1E1 ATP6V1E2 ATP6V1F ATP6V1G1 ATP6V1G2 ATP6V1G3 ATP6V1H ATP9B ATR ATRX ATXN3 AUP1 AURKA AURKB AXIN2 AZGP1 BAD BAG4 BAG6 BANP BAX BBC3 BBIP1 BBS1 BBS12 BBS2 BBS4 BBS5 BBS7 BBS9 BCAP29 BCAP31 BCL2L11 BCL3 BCL6 BECN1 BECN2 BET1 BET1L BICD1 BID BIN3 BIRC5 BLOC1S3 BLZF1 BMAL1 BMF BMP4 BMP7 BRAF BRCA2 BSG BTF3 BTN3A1 BTN3A2 BUB1B C2CD3 CACNA1A CACNB2 CACNB3 CADM3 CADPS CADPS2 CALCR CALCRL CALR CAMK2G CANX CAPN3 CAV1 CAV3 CBLB CBLN1 CBLN4 CBY1 CCDC14 CCDC22 CCDC91 CCDC93 CCHCR1 CCKAR CCL19 CCR7 CCT6B CD24 CD36 CD3G CD4 CD40LG CD63 CD74 CD81 CDAN1 CDC37 CDC42 CDH1 CDH2 CDK1 CDK5 CELSR1 CENPA CENPF CEP112 CEP250 CEP290 CEP41 CEP55 CEP57 CEP68 CEP72 CEP83 CER1 CHAMP1 CHCHD4 CHI3L1 CHM CHML CHMP1A CHMP1B CHMP2A CHMP2B CHMP3 CHMP4A CHMP4B CHMP4C CHMP5 CHMP6 CHMP7 CHP2 CLASP2 CLIC5 CLIP1 CLIP3 CLTA CLTB CLTC CLTCL1 CLU CNGB1 CNIH4 CNTLN CNTN2 CNTNAP1 CNTNAP2 COG1 COG2 COG3 COG4 COG5 COG6 COG7 COG8 COL1A1 COLQ COMMD1 COPA COPB1 COPB2 COPE COPG1 COPG2 COPZ1 COPZ2 CORO1B CORO1C CORO7 COX18 CPE CPLANE1 CPLX1 CPLX3 CRB3 CREB3 CRIPT CROCC CSE1L CSNK1D CSNK1E CSRP3 CTDNEP1 CTNNA1 CTNNB1 CTSA CTTN CUBN CUTA CYB5R4 DAB2 GET3 HID1 HIKESHI INTS13 KNL1 LAMTOR4 MACIR MGARP RABL6 RTP5 SGF29 SLF1 SPDL1 SVBP SYNE3 TBC1D32 TIMM21 VIPAS39 VPS35L VPS50 WASHC3
Column: mmc5.xlsx-Table_S4-Unnamed_23
Caption: genes with FPKM >1 in at least one sample. Among ∼2,000 DE genes found (**Table S4**)  Table S4. Differential Expression Results for WT and AVL9- or DENND5A-KD Cells, Related to Figure 4

Genes (359): ABCA1 ABCA10 ABCA12 ABCA13 ABCA2 ABCA3 ABCA4 ABCA5 ABCA6 ABCA7 ABCA8 ABCA9 ABCB1 ABCB10 ABCB11 ABCB4 ABCB5 ABCB6 ABCB7 ABCB8 ABCB9 ABCC1 ABCC10 ABCC11 ABCC12 ABCC2 ABCC3 ABCC4 ABCC5 ABCC6 ABCC8 ABCC9 ABCD1 ABCD2 ABCD3 ABCD4 ABCE1 ABCF1 ABCG1 ABCG2 ABCG4 ABCG5 ABCG8 ACACA ACACB ADAMTS8 ADD1 ADD2 ADD3 AFG3L2 AHCYL1 AKT2 ANKH ANO1 ANO10 ANO2 ANO3 ANO4 ANO5 ANO6 ANO7 ANO8 ANO9 ANXA5 ANXA6 APOA1 APOL1 AQP1 AQP10 AQP2 AQP3 AQP4 AQP5 AQP6 AQP7 AQP8 AQP9 ARHGEF9 ASIC1 ASIC2 ASIC3 ASIC4 ASIC5 ASPH ATOX1 ATP10A ATP10D ATP11B ATP11C ATP12A ATP13A1 ATP13A2 ATP13A3 ATP13A4 ATP13A5 ATP1A1 ATP1A2 ATP1A3 ATP1A4 ATP1B1 ATP1B2 ATP1B3 ATP2A1 ATP2A2 ATP2A3 ATP2B1 ATP2B2 ATP2B3 ATP2B4 ATP2C1 ATP2C2 ATP4A ATP4B ATP5F1A ATP5F1B ATP5F1C ATP5F1D ATP5F1E ATP5MC1 ATP5MC2 ATP5MC3 ATP5ME ATP5MF ATP5MG ATP5MGL ATP5PB ATP5PD ATP5PF ATP5PO ATP6AP1 ATP6V0A1 ATP6V0A2 ATP6V0A4 ATP6V0B ATP6V0C ATP6V0D1 ATP6V0D2 ATP6V0E1 ATP6V0E2 ATP6V1A ATP6V1B1 ATP6V1B2 ATP6V1C1 ATP6V1C2 ATP6V1D ATP6V1E1 ATP6V1E2 ATP6V1F ATP6V1G1 ATP6V1G2 ATP6V1G3 ATP6V1H ATP7A ATP7B ATP8A1 ATP8B1 ATP8B2 AZGP1 BAK1 BAX BBC3 BCL2 BCL2A1 BEST1 BEST2 BEST3 BEST4 BLOC1S3 BSND C8orf44-SGK3 CACFD1 CACNA1A CACNA1B CACNA1C CACNA1D CACNA1E CACNA1F CACNA1G CACNA1H CACNA1I CACNA1S CACNA2D1 CACNA2D2 CACNA2D3 CACNA2D4 CACNB1 CACNB2 CACNB3 CACNB4 CACNG1 CACNG2 CACNG3 CACNG4 CACNG5 CACNG6 CACNG7 CACNG8 CALHM1 CALHM2 CALHM3 CALHM4 CALHM5 CALHM6 CALM1 CALM2 CALM3 CASQ1 CASQ2 CATSPER1 CATSPER2 CATSPER3 CATSPER4 CCL19 CCL21 CCL3 CCR5 CCR7 CCT8L2 CDH17 CFTR CHCHD4 CHERP CHRFAM7A CHRNA1 CHRNA10 CHRNA2 CHRNA3 CHRNA4 CHRNA5 CHRNA6 CHRNA7 CHRNA9 CHRNB1 CHRNB2 CHRNB3 CHRNB4 CHRND CHRNE CHRNG CLCA1 CLCA2 CLCA4 CLCC1 CLCN1 CLCN2 CLCN3 CLCN4 CLCN5 CLCN6 CLCN7 CLCNKA CLCNKB CLDN16 CLIC1 CLIC2 CLIC3 CLIC4 CLIC5 CLIC6 CNGA1 CNGA2 CNGA3 CNGA4 CNGB1 CNGB3 CNNM4 COA6 COX10 COX11 COX15 COX4I1 COX4I2 COX5A COX5B COX6A1 COX6A2 COX6B1 COX6B2 COX6C COX7A1 COX7A2 COX7A2L COX7B COX7B2 COX7C COX8A COX8C CPT1A CPT1B CPT2 CSF2 CSN1S1 CSN3 CTNS CUL5 CYB561 CYB5A DDIT3 DENND5A DENND5B DLG1 DLG3 DLG4 DMAC2L DMTN DNLZ DRD2 EBP EDN1 EDNRB EIF2S1 EIF2S2 EIF2S3 EMB ERO1A F2R FGF2 FKBP1A FKBP1B FLVCR1 FLVCR2 FXYD1 FXYD2 FXYD3 FXYD4 FXYD5 FXYD6 FXYD7 GABRA1 GABRA2 GABRA3 GABRA4 GABRA5 GABRA6 GABRB1 GABRB2 GABRB3 GABRD GABRE GABRG1 GABRG2 GABRG3 GABRP GABRQ GABRR1 GABRR2 GABRR3 GAR1 GAS6 GJA1 GJA10 GJA3 MCUB MPC1 MPC2 SLC18B1 SMDT1 TIMM21 VPS9D1
Column: mmc5.xlsx-Table_S4-Unnamed_24
Caption: genes with FPKM >1 in at least one sample. Among ∼2,000 DE genes found (**Table S4**)  Table S4. Differential Expression Results for WT and AVL9- or DENND5A-KD Cells, Related to Figure 4

Genes (1068): ADM AIMP1 AKR1B1 AMH AMY2A ANG ANGPT2 ANGPTL1 ANGPTL2 ANGPTL3 ANOS1 APCS APOA1 APOA2 APOA5 APOD APOL1 AREG ARK2C ASIP ATRN C1QA C1QB C2 C5 C8A CALCA CARTPT CCL1 CCL13 CCL14 CCL15 CCL2 CCL20 CCL22 CCL4 CCL7 CD5L CDH13 CEACAM8 CETP CFH CFHR1 CFHR3 CFP CHI3L1 CHI3L2 CNOT12 CNOT9 COL25A1 COLQ COPA CP CPA1 CPB2 CPN1 CPQ CRISP1 CRISP2 CRLF1 CSF3 CTRL CXCL1 CXCL2 CXCL3 CXCL8 CXCL9 CYTL1 DKK2 DKK3 DKKL1 DLK1 EBI3 EDDM3A EDN1 EFNA5 EGFL6 ELOC ENDOU EPO EREG F2 FBLN1 FBN1 FCN3 FGA FGB FGF10 FGF12 FGF16 FGF17 FGF18 FGF2 FGF5 FGF9 FGFBP1 FGG FGL1 FGL2 FJX1 FKTN FLT1 FSTL1 FSTL3 FXYD6 GATD1 GHRL GNLY GPC1 GPX3 GREM1 GRP HABP2 HBEGF HDGF HPX HTRA1 HYAL1 IDE IGFALS IGFBP1 IK IL12A IL12B IL13RA2 IL15 IL16 IL17A IL17C IL1A IL1B IL1RN IL26 IL27 IL3 IL32 IL4 IL5 IL5RA IL6 IL9R INHA INHBA INSL4 KDSR KL KLK5 KLK8 LALBA LBP LCAT LECT2 LEP LGALS3BP LGALS7 LGALS8 LIPE LOXL2 LYZ MBL2 MEP1A MEP1B MFNG MIA MMP10 MMP11 MMP12 MMP13 MMP14 MMP15 MMP16 MMP19 MMP2 MMP20 MMP26 MMP27 MMP3 MMP7 MMP8 MMP9 MMUT MPG MPO MPST MRC2 MRPS10 MRPS2 MRTO4 MSMB MSTN MT3 MTA1 MTAP MTHFS MTMR2 MTMR7 MTOR MTPAP MTREX MTRR MUS81 MUTYH MYH11 MYLIP MYLK MYOC MYOM1 NAALAD2 NAGA NAGK NAGLU NANOS2 NAPEPLD NAPSA NBAS NCAN NCBP1 NCBP2 NCEH1 NDFIP1 NDP NDUFB9 NEDD4 NEDD4L NEDD8 NEFM NEIL1 NEIL2 NEU1 NEU2 NEU3 NEU4 NFE2L2 NGLY1 NHLRC1 NME2 NOG NOS1 NOS2 NOS3 NOTUM NPEPPS NPL NPLOC4 NPY NR1D1 NR1I2 NR2C2 NSFL1C NT5C NT5C1A NT5C1B NT5C2 NT5C3A NT5C3B NT5E NT5M NTHL1 NTSR1 NUB1 NUCB1 NUCB2 NUDT1 NUDT12 NUDT15 NUDT16 NUDT18 NUDT19 NUDT3 NUDT5 NUDT7 NUDT9 NUP93 OAS2 OAT OBSCN OC90 OGDH OGDHL OGG1 OGN OMA1 OMD ORM1 ORM2 OS9 OSM OTC OTUD7A OTUD7B OVGP1 OXCT1 OXCT2 P2RX5 P2RX7 PABPC1 PABPC4 PAFAH1B1 PAFAH1B2 PAFAH1B3 PAFAH2 PAH PAIP1 PAN2 PAN3 PAOX PARK7 PARN PATL1 PATL2 PCBD1 PCBP2 PCCA PCCB PCNP PCSK1N PCSK2 PCSK5 PCSK9 PCYOX1 PCYOX1L PDCD6IP PDE10A PDE11A PDE1B PDE2A PDE3A PDE3B PDE4A PDE4B PDE4C PDE4D PDE5A PDE7A PDE7B PDE8A PDE8B PDE9A PDK1 PDXP PELO PEPD PEX13 PEX2 PEX3 PEX7 PFKFB1 PFKFB2 PFKFB3 PFKFB4 PFKL PFKM PFKP PGA4 PGA5 PGAM1 PGAM2 PGAM4 PGC PGK1 PGK2 PGLYRP1 PGLYRP2 PGLYRP3 PGLYRP4 PGM1 PGM2 PGM5 PHKA1 PHKA2 PHKB PHKG1 PHKG2 PHYH PHYHIP PI4K2A PIK3CA PIK3R4 PINK1 PIPOX PJA1 PKLR PKM PLA1A PLA2G10 PLA2G12A PLA2G12B PLA2G15 PLA2G1B PLA2G2A PLA2G2C PLA2G2D PLA2G2E PLA2G2F PLA2G3 PLA2G4A PLA2G4B PLA2G4C PLA2G4D PLA2G4E PLA2G4F PLA2G5 PLA2G6 PLA2G7 PLA2R1 PLAAT3 PLAAT4 PLB1 PLBD1 PLBD2 PLCB1 PLCB2 PLCB3 PLCB4 PLCD1 PLCD3 PLCD4 PLCE1 PLCG1 PLCG2 PLCH1 PLCH2 PLCXD2 PLCXD3 PLCZ1 PLD1 PLD2 PLD3 PLD4 PLD6 PLG PLK1 PLOD2 PMAIP1 PML PNKD PNLIP PNLIPRP2 PNLIPRP3 PNP PNPLA1 PNPLA2 PNPLA3 PNPLA4 PNPLA5 PNPLA6 PNPLA8 PNPO PNPT1 PNRC2 POLR2D POLR2G PON1 PON2 PON3 POP1 POR PPARD PPARGC1A PPAT PPM1K PPP1R8 PPP2CA PPP2CB PPP2R1A PPP2R2A PPP2R5C PPT1 PPY PRDX1 PRDX2 PRDX3 PRDX5 PRDX6 PRELP PRH2 PRIMA1 PRKD2 PRKG1 PRKN PRODH PRODH2 PRPF18 PRPF19 PRR4 PRSS16 PRSS2 PRSS3 PRSS8 PRTFDC1 PRTN3 PSAP PSMA1 PSMA2 PSMA3 PSMA4 PSMA5 PSMA6 PSMA7 PSMA8 PSMB1 PSMB10 PSMB11 PSMB2 PSMB3 PSMB4 PSMB5 PSMB6 PSMB7 PSMB8 PSMB9 PSMC1 PSMC2 PSMC3 PSMC4 PSMC5 PSMC6 PSMD1 PSMD10 PSMD11 PSMD12 PSMD13 PSMD14 PSMD2 PSMD3 PSMD4 PSMD5 PSMD6 PSMD7 PSMD8 PSMD9 PSME1 PSME2 PSME3 PSME4 PSMF1 PTEN PTER PTHLH PTN PTPN23 PTTG1 PVR PXDN PXDNL PYGB PYGL PYGM PYM1 QDPR QPRT QSOX1 RAB12 RAB7A RAD23A RAD23B RANBP1 RBBP6 RBCK1 RBKS RBM8A RBP4 RBX1 RC3H1 RCHY1 REG3A REN RENBP REP15 RFFL RFWD3 RHBDD1 RIMS3 RIPK1 RLIM RNASE2 RNASE3 RNASE6 RNASEH1 RNASEH2A RNASEH2B RNASEH2C RNASET2 RNF103 RNF11 RNF111 RNF115 RNF121 RNF122 RNF126 RNF128 RNF139 RNF14 RNF144A RNF144B RNF145 RNF146 RNF168 RNF175 RNF181 RNF185 RNF187 RNF19A RNF19B RNF20 RNF213 RNF216 RNF217 RNF222 RNF24 RNF34 RNF38 RNF4 RNF40 RNF41 RNF43 RNF44 RNF5 RNF6 RNF7 RNF8 RNH1 RNPEP RNPEPL1 RNPS1 RPE RPL10 RPL10A RPL11 RPL12 RPL13 RPL13A RPL14 RPL15 RPL17 RPL18 RPL18A RPL19 RPL21 RPL22 RPL23 RPL23A RPL24 RPL26 RPL26L1 RPL27 RPL27A RPL28 RPL29 RPL3 RPL30 RPL31 RPL32 RPL34 RPL35 RPL35A RPL36 RPL36A RPL37 RPL37A RPL38 RPL39 RPL3L RPL4 RPL41 RPL5 RPL6 RPL7 RPL7A RPL8 RPL9 RPLP0 RPLP1 RPLP2 RPS10 RPS11 RPS12 RPS13 RPS14 RPS15 RPS15A RPS16 RPS17 RPS18 RPS19 RPS2 RPS20 RPS21 RPS23 RPS24 RPS25 RPS26 RPS27 RPS27A RPS28 RPS29 RPS3 RPS3A RPS4X RPS4Y1 RPS5 RPS6 RPS7 RPS8 RPS9 RPSA RS1 RTN3 SAMHD1 SARDH SAT1 SAT2 SCARB1 SCARF1 SCG2 SCGB1D1 SCGB1D2 SCP2 SCPEP1 SCRG1 SCUBE1 SDC1 SDC2 SDC3 SDC4 SDF2 SDF2L1 SDS SEC61B SECTM1 SEL1L SELENOS SEMA3E SEMA3F SEMG1 SEMG2 SERPINA1 SERPINA7 SERPINB10 SESN2 SETMAR SFN SFRP1 SFRP4 SFRP5 SGPL1 SGSH SH3GLB1 SHH SHMT1 SIAH1 SIAH2 SIAH3 SIRT1 SIRT2 SKIC2 SKP1 SKP2 SLC1A3 SLC1A4 SLC22A3 SLC25A17 SLC25A21 SLC27A2 SLC27A4 SLC35B3 SLC35C1 SLC37A4 SLC44A1 SLC6A1 SLC6A3 SLC9A1 SLCO1A2 SLFN14 SLIT1 SLIT3 SMG1 SMG5 SMG6 SMG7 SMG8 SMG9 SMOX SMPD1 SMPD3 SMPD4 SMPDL3A SMPDL3B SMR3B SMUG1 SMURF1 SMURF2 SNF8 SNRPB SNRPD1 SNRPF SNTG1 SNX17 SNX25 SOCS6 SOD1 SORD SPACA3 SPATA18 SPHK1 SPN SPO11 SPOP SPOPL SQSTM1 SRD5A2 SRD5A3 SRGN SST STAB2 STAT2 STBD1 STK32A STOM STS STT3B STUB1 SULT2A1 SUPT3H SUPV3L1 SYNJ1 SYVN1 TAC1 TAC3 TAT TATDN1 TATDN2 TBC1D5 TBL1X TBL1XR1 TCIRG1 TCN2 TDG TDO2 TENT2 TENT4B TET2 TGFB1 TGFB1I1 TGFBI THNSL2 THRAP3 TINAG TINAGL1 TKTL1 TMEM129 TMEM150A TMEM203 TMEM39A TMEM39B TMEM67 TMUB1 TNFAIP1 TNFAIP2 TNFAIP3 TOM1L1 TOMM7 TOPORS TOR1A TP53 TP53INP2 TPI1 TPO TPP1 TPT1 TRAF2 TRAPPC8 TREH TREM1 TRERF1 TRHDE TRIM13 TRIM24 TRIM25 TRIM32 TRIM38 TRIM72 TRIM9 TRIP12 TRPC4AP TSG101 TST TTC3 TUT1 TUT4 TUT7 TXLNA TYMP UBA1 UBA52 UBA6 UBA7 UBAP1 UBB UBC UBD UBE2A UBE2B UBE2C UBE2D1 UBE2D2 UBE2D3 UBE2E1 UBE2G1 UBE2G2 UBE2H UBE2I UBE2J1 UBE2J2 UBE2K UBE2L3 UBE2L6 UBE2N UBE2R2 UBE2S UBE2U UBE2W UBE2Z UBE3A UBE3B UBE3C UBE4A UBE4B UBQLN1 UBQLN2 UBR1 UBR2 UBR3 UBR4 UBR5 UBXN1 UBXN11 UBXN2A UBXN2B UBXN4 UBXN8 UCHL1 UCHL3 UCHL5 UFD1 UGT1A1 UGT1A4 UGT2B4 UHMK1 UHRF1 UHRF2 UNG UPB1 UPF1 UPF2 UPF3A UPF3B UPP1 UPP2 URAD UROC1 USE1 USP1 USP10 USP11 USP12 USP13 USP14 USP15 USP16 USP17L1 USP17L2 USP17L3 USP17L5 USP17L7 USP17L8 USP18 USP19 USP2 USP20 USP21 USP22 USP24 USP25 USP26 USP27X USP28 USP29 USP3 USP30 USP31 USP32 USP33 USP34 USP35 USP36 USP37 USP38 USP4 USP40 USP42 USP43 USP44 USP45 USP46 USP47 USP48 USP49 USP5 USP50 USP51 USP6 USP7 USP8 USP9X USP9Y UTP11 UTS2 UVRAG VCAN VCP VEGFA VEGFD VPS25 VPS28 VPS36 VPS37A VPS4A VPS4B VTN VWC2 WDR45 WDR45B WFDC12 WFDC2 WFS1 WIPI1 WIPI2 WNT1 WNT2B WNT5A WWP1 WWP2 WWTR1 XBP1 XDH XPNPEP1 XRN1 XRN2 XYLB YARS1 YIPF1 YME1L1 YOD1 YWHAH ZC3H12A ZCCHC17 ZFP36 ZFP36L1 ZFP36L2 ZHX2 ZMPSTE24 ZNF189 ZNF593 ZNRF1 ZNRF3 ZNRF4 ZPR1
Column: mmc5.xlsx-Table_S4-Unnamed_25
Caption: genes with FPKM >1 in at least one sample. Among ∼2,000 DE genes found (**Table S4**)  Table S4. Differential Expression Results for WT and AVL9- or DENND5A-KD Cells, Related to Figure 4

Genes (908): AADAT AASS ABAT ABCD1 ABCD2 ABCD3 ABCE1 ABHD10 ABHD12 ABHD2 ABHD4 ABHD6 ACAA1 ACAD10 ACAD11 ACAD8 ACAD9 ACADL ACADM ACADS ACADSB ACADVL ACAN ACAT1 ACBD5 ACE ACE2 ACER1 ACHE ACIN1 ACMSD ACOT4 ACOT7 ACOT8 ACOX1 ACOX2 ACOX3 ACOXL ACR ACSF3 ACSL1 ACTRT1 ADA ADA2 ADAM15 ADAMTS12 ADAMTS13 ADAMTS14 ADAMTS2 ADAMTS3 ADAMTS7 ADAMTS9 ADH4 ADH5 ADH7 ADIPOQ ADO ADORA1 ADPGK ADPRM AFMID AGL AGO1 AGO3 AGO4 AGRN AGXT AGXT2 AHCY AICDA AIFM1 AKR1A1 AKR1B10 AKR1C3 AKR1D1 AKR1E2 AKT1 ALDH1A1 ALDH1B1 ALDH1L1 ALDH1L2 ALDH2 ALDH3A2 ALDH3B1 ALDH3B2 ALDH4A1 ALDH5A1 ALDH6A1 ALDH7A1 ALDOA ALDOB ALDOC ALLC ALPK1 AMACR AMBP AMBRA1 AMDHD1 AMDHD2 AMER1 AMFR AMPD3 AMT AMY2A ANAPC1 ANAPC10 ANAPC11 ANAPC15 ANAPC16 ANAPC2 ANAPC4 ANAPC5 ANAPC7 ANGPTL3 ANKIB1 ANKZF1 ANPEP ANXA5 AOPEP AOX1 APC APOA1 APOA2 APOA4 APOA5 APOB APOBEC1 APOBEC2 APOBEC3A APOBEC3C APOBEC3F APOBEC3G APOBEC3H APOC2 APOC3 APOE AREL1 ARG1 ARIH1 ARIH2 ARK2N ARRB1 ARRB2 ARSB ASB2 ASL ASPA ASPDH ASPG ASRGL1 ATE1 ATG10 ATG12 ATG13 ATG14 ATG2A ATG2B ATG3 ATG4A ATG4B ATG4C ATG4D ATG5 ATG7 ATG9A ATG9B ATM ATP1B1 ATP5IF1 ATXN3 AUH AUP1 AURKA AURKB AXIN1 BACE1 BACE2 BAD BAG6 BAP1 BCAN BCAT1 BCAT2 BCKDHA BCKDHB BCKDK BCO2 BDH1 BDH2 BECN1 BECN2 BFAR BGN BHMT BIRC2 BLOC1S1 BLVRA BLVRB BMAL1 BNIP3 BNIP3L BOC BPGM BRSK2 BSCL2 BTRC BUB1B BUB3 C5 CA7 CACUL1 CALCB CALM1 CALM2 CALM3 CAPN1 CAPN2 CAPS CARNS1 CASC3 CASP3 CASP8 CAT CBL CBLC CBR3 CBS CCDC47 CCNB1 CCNF CD163L1 CD2AP CD44 CD93 CDA CDC16 CDC20 CDC23 CDC26 CDC27 CDC34 CDC37 CDK1 CDK5 CDKN2A CDO1 CECR2 CEL CELA1 CEMIP CES2 CHAF1B CHDH CHEK2 CHFR CHI3L1 CHI3L2 CHIA CHID1 CHIT1 CHMP4B CHMP4C CHST3 CISD2 CLN3 CLN5 CLN6 CLN8 CLOCK CLPP CLPS CLPSL1 CLPX CLVS1 CNOT1 CNOT10 CNOT11 CNOT2 CNOT3 CNOT4 CNOT6 CNOT6L CNOT7 CNOT8 CNP COL10A1 COL11A1 COL11A2 COL12A1 COL13A1 COL15A1 COL18A1 COL19A1 COL1A1 COL1A2 COL25A1 COL26A1 COL2A1 COL3A1 COL4A1 COL4A2 COL4A3 COL4A4 COL4A5 COL4A6 COL5A1 COL5A2 COL5A3 COL6A1 COL6A2 COL6A3 COL6A5 COL6A6 COL7A1 COL8A1 COL8A2 COLQ COMT COPS3 COX8A CPA2 CPN1 CPS1 CPT1A CPT1B CPT1C CPT2 CPVL CRABP1 CRAT CRBN CRNKL1 CROT CRYL1 CRYM CRYZ CSDE1 CSNK1A1 CSPG4 CSPG5 CTBS CTH CTIF CTNNB1 CTSA CTSB CTSC CTSD CTSE CTSF CTSH CTSK CTSL CTSO CTSS CTSV CTSW CTSZ CUL1 CUL2 CUL3 CUL4A CUL4B CUL5 CUL7 CUL9 CYLD CYP1A1 CYP1A2 CYP1B1 CYP24A1 CYP26A1 CYP26B1 CYP26C1 CYP27B1 CYP2A6 CYP2B6 CYP2C19 CYP2C8 CYP2C9 CYP2D6 CYP2D7 CYP39A1 CYP3A4 CYP3A5 CYP46A1 CYP4A11 CYP4B1 CYP4F11 CYP4F12 CYP4F2 CYP4F3 CYP7A1 DAB2IP DAGLA DAGLB DAO DBH DBT DCN DCP1A DCP1B DCP2 DCPS DCTPP1 DCXR DDAH1 DDAH2 DDB1 DDHD1 DDHD2 DDIT3 DDO DDX6 DECR1 DEDD2 DENND3 DERA DERL1 DERL2 DERL3 DFFA DFFB DHDH DHPS DHTKD1 DHX34 DICER1 DIO3 DIS3 DIS3L DIS3L2 DKKL1 DLD DLST DMGDH DNA2 DNAAF2 DNAJB2 DNAJB9 DNAJC10 DNAJC3 DNASE1 DNASE1L1 DNASE1L2 DNASE1L3 DNASE2 DNASE2B DNPH1 DPEP1 DPF3 DPYD DPYS DROSHA DTD1 DTD2 DTL DUOX1 DUOX2 DUT DXO DZANK1 DZIP3 ECE1 ECH1 ECHS1 ECI1 ECI2 ECPAS ECRG4 EDC3 EDC4 EDEM1 EDEM2 EDEM3 EHHADH EIF2S1 EIF3E EIF4A1 EIF4A2 EIF4A3 EIF4B EIF4E EIF4G1 ELANE ENC1 ENDOG ENO1 ENO2 ENO3 ENO4 ENOSF1 ENPEP ENPP1 ENPP2 ENPP3 ENPP4 ENPP6 ENPP7 ENTPD2 ENTPD3 ENTPD4 EPHX1 EPHX2 EPX ERAP1 ERAP2 ERCC8 ERI1 ERLEC1 ERLIN1 ERLIN2 ERN1 ERN2 ESD ETF1 ETFA ETFB ETFDH EVA1B EXOSC1 EXOSC10 EXOSC2 EXOSC3 EXOSC4 EXOSC5 EXOSC6 EXOSC7 EXOSC8 EXOSC9 FAAH FABP1 FABP12 FABP2 FABP3 FABP4 FABP5 FABP6 FABP7 FABP9 FAF1 FAF2 FAH FAM131B FAM13B FANCC FANCF FAP FAU FBH1 FBXL12 FBXL14 FBXL15 FBXL19 FBXL2 FBXL22 FBXL3 FBXL4 FBXL5 FBXL7 FBXO10 FBXO11 FBXO2 FBXO21 FBXO22 FBXO25 FBXO31 FBXO32 FBXO36 FBXO39 FBXO4 FBXO45 FBXO6 FBXO7 FBXO8 FBXO9 FBXW11 FBXW4 FBXW5 FBXW7 FCGR3B FEN1 FGF2 FGF23 FGFBP1 FIS1 FMO4 FMOD FOXL2 FOXRED2 FTCD FUCA1 FUCA2 FUNDC1 FUNDC2 FURIN FUT1 FUT2 FUT4 FUT5 FUT6 FUT7 FUT8 FUT9 FZR1 G6PC1 GAA GABARAPL1 GABARAPL2 GABRA5 GAD1 GAD2 GALC GALE GALK1 GALNS GALT GAN GAPDH GAPDHS GBA1 GBA2 GBA3 GCAT GCDH GCK GCSH GDA GDE1 GDF5 GET4 GGACT GGT1 GK GK2 GK5 GLA GLB1 GLDC GLS GLS2 GLUD1 GLUD2 GLUL GLYCTK GM2A GMIP GNPDA1 GNS GOT1 GOT2 GPC1 GPC2 GPC3 GPC4 GPC5 GPC6 GPCPD1 GPD1 GPD1L GPD2 GPI GPRASP1 GPT GPT2 GPX1 GPX3 GSK3A GSK3B GSPT1 GSPT2 GSTM1 GSTM2 GSTM3 GSTM4 GSTO1 GSTZ1 GTSE1 GUSB GYG1 GYG2 GZMA H1-0 HAAO HACE1 HACL1 HADH HADHA HADHB HAGH HAL HAO1 HAPLN1 HBA1 HBA2 HBB HCAR1 HDAC6 HDC HECTD1 HECTD2 HECTD3 HECTD4 HECW1 HECW2 HERC2 HERC3 HERC4 HERC5 HERC6 HERPUD1 HEXA HEXB HGD HGSNAT HIBADH HIBCH HINT1 HK1 HK2 HK3 HKDC1 HM13 HMGB1 HMGB2 HMGCL HMMR HMOX1 HMOX2 HNMT HNRNPD HOGA1 HPD HPR HPRT1 HPSE HPSE2 HSD17B10 HSD17B11 HSD17B14 HSD17B4 HSD17B6 HSF2BP HSP90B1 HSPA5 HSPG2 HTRA2 HUWE1 HYAL1 HYAL2 HYAL3 HYAL4 HYKK IAH1 IDE IDNK IDO1 IDO2 IDS IDUA IL4I1 IMPA1 IMPA2 INPP1 INPP5E INPP5F INPP5K IPPK ISG15 ISG20 IST1 ITCH ITPA ITPKC IVD JKAMP KAT5 KCNK3 KCTD10 KCTD13 KCTD17 KEAP1 KERA KHK KHSRP KIAA1549L KIF14 KIF16B KLHDC8A KLHL15 KLHL20 KLHL21 KLHL25 KLHL28 KLHL3 KLHL32 KLHL42 KLHL7 KLHL8 KLK6 KMO KPNA1 KPNB1 KRCC1 KRT15 KRT73 KYAT1 KYNU LARP1B LDAH LDHA LDLR LENG9 LEP LGMN LIAT1 LIN28A LIN28B LIPA LIPC LIPE LIPF LIPG LIPH LIPI LIPJ LIPK LIPM LIPN LMCD1 LNPEP LNX1 LONP1 LONP2 LPIN1 LPIN2 LPIN3 LPL LPO LRP5 LRSAM1 LRTOMT LSM1 LSM2 LSM3 LSM4 LSM5 LSM6 LSM7 LTA4H LUM LVRN LYG1 LYG2 LYPLA1 LYPLA2 LYPLAL1 LYVE1 MAD2L1 MAGEA2 MAGEA2B MAGEC2 MAGOH MAGOHB MAN1B1 MAN2B1 MAN2B2 MAN2C1 MANBA MAOA MAOB MAP1A MAP1LC3A MAP1LC3B2 MAP1LC3C MAP2K1 MAP3K12 MAPDA MARK2 MBD4 MBD5 MCCC1 MCCC2 MCEE MDH1 MDM2 MEX3C MGAM MGAT1 MGLL MIOX MLH1 MLYCD MMAA MMP1 MMP10 MVB12A MVB12B NOCT OGA PHYKPL PLAAT1 PLAAT2 POFUT3 RBIS TEX38 TKFC ZSWIM9
Column: mmc5.xlsx-Table_S4-Unnamed_26
Caption: genes with FPKM >1 in at least one sample. Among ∼2,000 DE genes found (**Table S4**)  Table S4. Differential Expression Results for WT and AVL9- or DENND5A-KD Cells, Related to Figure 4

Paper: PMC7567049 (part 6 of 8)
